Paper: PMC6171565
Source: Rummagene, which extracts columns of genes from supplementary tables. Genes are given as human symbols even where the study used another organism, and not in the table's order.

Column: fphar-09-01080.nxml--USPs
Caption: from broad-spectrum inhibitors to specific inhibitors targeting individual DUB enzymes. As shown in Table **1**  Reported inhibitors targeting USPsUSP1USP2USP4USP5USP7USP8USP9XUSP10USP11USP13USP14USP46USP47
Genes (13): USP1 USP10 USP11 USP13 USP14 USP2 USP4 USP46 USP47 USP5 USP7 USP8 USP9X
